Paper: PMC10631481
Gene lists read by software from the paper's tables and supplementary files (Rummagene). Names were converted to human gene symbols, whatever the organism studied; row order is not kept.

Column: CAC2-43-1271-s002.xlsx-S3-Supplementary_Table_S3_695_genes_non-coding_RNAs_with_selected_variants
Caption: as age at diagnosis, gender/ethnicity ratios, and tumor locations, are described in Supplementary Figures **S1‐S2**  Supporting information  Click here for additional data file
Genes (450): ABCD2, ACSF3, ADAMTS3, ADARB2, ADCY8, ADGRG3, ADK, ADRB3, AFF3, AFF4, AGTR2, AIPL1, ALG10, ALG10B, ALG13, AMHR2, ANK2, ANKAR, ANKRD7, ANO5, ANTXR1, ANXA13, APC, APOO, ARAP2, ARHGAP24, ARHGEF18, ARHGEF33, ARL17A, ARL5B, ATF7IP, ATG10, ATP6V1B1, ATP8B1, B3GLCT, BAZ2B, BCHE, BID, BLTP3A, BMP4, BRD1, BRINP3, BTAF1, BTBD3, C11orf24, C11orf87, C11orf98, C3orf38, C4orf36, C9orf72, CA10, CA12, CACNA1B, CADM1, CALN1, CAMK1D, CASP8, CBLB, CBLN1, CCDC196, CD300LB, CD8B2, CD96, CDH12, CDH20, CDH8, CDH9, CDIN1, CDK6, CDKN3, CECR2, CEP112, CFAP20, CFAP299, CHRM2, CIAO2A, CKB, CLCA4, CLNS1A, CLRN1, CNTN5, COLEC12, CORO2A, COX18, CPNE4, CRABP1, CSMD1, CTAGE1, CTBP1, CTNNA3, CUL5, CWH43, CXXC4, CYB5R1, CYP26B1, CYP2A6, CYP2B6, DAPK2, DCAF5, DCDC1, DCDC2C, DCLK1, DCLRE1C, DEFB115, DGKB, DGKH, DHRS2, DIPK2B, DIS3L2, DLG2, DMD, DMRTB1, DNM3, DOCK3, DOK6, DUS3L, DYSF, EFCAB6, EIF4EBP1, ELMO1, ELP3, EMB, EMCN, EPB41L2, EPC2, EPHA2, EPHA3, ERBB4, F8, FAM161A, FAM174B, FAM220A, FAM227B, FAR1, FDCSP, FER, FGD1, FGD4, FMNL2, FMOD, FOXD4L4, FPGT-TNNI3K, FSIP2, FUT3, FUT8, FZD1, GALC, GALNT15, GALNT2, GAREM1, GARIN1A, GAS1, GAS7, GFPT1, GK5, GLIS1, GLRX3, GNB1, GNG12, GOLGA8G, GOLIM4, GPR141, GPR176, GRIN2B, GRTP1, GTF2H2, GTF2H2C, GUCY1A2, HACE1, HAT1, HCN1, HELZ, HHEX, HIPK3, HMGA2, HMX1, HNMT, HNRNPH1, HOXC13, HPN, HS3ST2, HS3ST4, HS6ST3, HSPA14, ICE1, ICOSLG, IFT25, IL36B, ILRUN, IMMP2L, INTS4, INTS5, INTU, IPO8, IQSEC1, IREB2, JAKMIP1, JAKMIP3, KCNA1, KCNA5, KCNA7, KCNAB2, KCND2, KCNF1, KCNH7, KCNH8, KLHDC1, KLHDC2, KLHL29, KMT2C, KNL1, KRTAP5-6, LARP1B, LARP4B, LCORL, LGALS3, LIPC, LPAR3, LRATD2, LRCH1, LRP1B, LRP5, LRRC37A, LRRC7, LSAMP, LTBP4, LUZP2, MAML3, MAP2, MAP3K20, MAP3K5, MAP3K8, MAPK1IP1L, MARK3, MATN1, MBL2, MED12L, MED30, MEGF6, MEP1B, MFN1, MNS1, MORN2, MPPED1, MRPL15, MRPL3, MSANTD3-TMEFF1, MTBP, MTERF1, MTUS2, MUC21, MUSK, MYB, MYH13, MYO16, MYO18A, MYO1B, MYOG, N4BP1, NAA15, NABP1, NAV2, NBEA, NCKAP5, NCS1, NDN, NECTIN3, NEK11, NELL1, NFIA, NFIB, NKAIN3, NLGN1, NLRC5, NLRP3, NRTN, NUAK1, NUDT16, NUP35, NXPE2, OGDHL, OR10A2, OR10A5, OR11H1, OR4C46, OR5M1, OR5M10, OTOL1, OTUD7B, OXLD1, PACRG, PCCA, PDCD2, PFKP, PGAP1, PGBD2, PGLYRP2, PHLDA3, PIRT, PKP2, PLB1, PNOC, POTED, POTEH, POU4F2, PPA2, PPFIA4, PPP2CB, PPP2R3B, PRDM9, PRELP, PRF1, PRKD1, PRMT2, PRR18, PRSS38, PSMG2, PTCHD4, PTDSS2, PTPN14, PXDC1, QTGAL, RAB12, RAB33B, RAD51B, RAPGEF2, RAPGEF4, RASGEF1B, RASGRF1, RBFOX1, REG3G, RERE, RFPL4B, RFTN1, RGPD8, ROCK1, ROR1, RPS23, RSPH3, RTN4RL1, RUFY1, RUNX2, RXFP2, RYR2, SAMD12, SASH1, SAT1, SCARB1, SCGB1C2, SDK1, SEC11C, SEC23IP, SEMA3C, SERTM2, SETD2, SHANK1, SHISA6, SIAH1, SIPA1L3, SLBP, SLC16A14, SLC22A23, SLC24A3, SLC25A12, SLC25A18, SLC25A24, SLC30A8, SLC35E2B, SLC35F3, SLC39A10, SLC5A8, SLC6A14, SLC6A15, SLITRK6, SMAD6, SMIM21, SMOX, SND1, SNX1, SNX30, SOCS4, SPATA31A7, SPDEF, SPIDR, SPMIP3, SPOPL, SPRED2, SPRED3, SPSB1, SRP19, SSTR1, ST3GAL3, ST6GAL2, ST8SIA4, STAM2, STMND1, STRN, SUV39H2, SVIL, SYPL1, TACC2, TBC1D32, TCERG1, TCF7L2, TCP11L1, TECRL, TES, TEX51, TFAP2A, TFEC, THUMPD3, TMEM132C, TMTC1, TMTC2, TNFRSF11B, TNKS, TNNI1, TRAF6, TUT7, TWIST2, UGGT2, USH2A, USP14, USP17L10, USP31, VCX3B, WDR43, WNT2B, WSCD1, WT1, XPO1, YARS2, ZBTB18, ZBTB43, ZC3H6, ZDHHC21, ZMAT4, ZNF169, ZNF182, ZNF254, ZNF267, ZNF280D, ZNF385B, ZNF536, ZNF595, ZNF608, ZNF675, ZNF681, ZNF716, ZSWIM6

Column: CAC2-43-1271-s002.xlsx-S4-Unnamed_4
Caption: as age at diagnosis, gender/ethnicity ratios, and tumor locations, are described in Supplementary Figures **S1‐S2**  Supporting information  Click here for additional data file
Genes (5): CLCA4, FUT3, GALC, MUC21, PRF1
